Gene lists read by software from the paper's tables and supplementary files (Rummagene). Names were converted to human gene symbols, whatever the organism studied; row order is not kept.

Genes (28): NR0B2, MT-CO2, CD63, CYP2E1, ALDOB, CD151, FTL, FGA, NDUFS2, APOH, HSPA8, HGD, IGFBP4, HP, SERPINC1, VTN, TF, NAT1, MAEA, SERPING1, APCS, MAT1A, RGS19, CXCL10, DCN, ACY1, MT2A, FXN
Column: pone.0056320.pdf-0-Official_Symbol

Paper: PMC3571956
